Paper: PMC7550602
Source: Rummagene, which extracts columns of genes from supplementary tables. Genes are given as human symbols even where the study used another organism, and not in the table's order.

Column: 41598_2020_Article_73874.nxml--Gene; 41598_2020_Article_73874.nxml--Marker; 41598_2020_73874_MOESM1_ESM.docx-4-Table_S8_FUBAR_results_Significance_pp_0_95_PS_Positively_selected_códons_NS_Negatively_selected_codons
Caption: performed positive selection analyes using site models on FITMODEL, SLAC, MEME, and FUBAR (Table **3**)  Codon positions under positive selection detected by site model using FUBAR, MEME, and FITMODEL for dataset IVPositive selected sitesSelected sitesATP6ATP8COX1COX2COX3CYTBND1ND2ND3ND4ND4LND5ND6
Genes (13): MT-CO2, MT-ATP6, MT-ND3, MT-CYB, MT-ATP8, MT-ND1, MT-ND4, MT-ND2, MT-ND6, MT-CO3, MT-CO1, MT-ND5, MT-ND4L
